Source: Rummagene, which extracts columns of genes from supplementary tables. Genes are given as human symbols even where the study used another organism, and not in the table's order.

Genes (16): ASXL1, BCOR, BCORL1, CBL, CBLB, CUX1, DNMT3A, GATA2, IKZF1, JAK2, KDM6A, RUNX1, SMC3, TET2, U2AF1, WT1
Column: 41375_2022_1648_MOESM1_ESM.xlsx-Clinical_data-NGS_mutation_at_diagnosis
Caption: randomly selected chronic phase CML patients treated within the prospective German TIGER study (CML-V; NCT0**1**)  Supplementary Table 1

Genes (7): ASXL1, BCOR, CUX1, DNMT3A, FBXW7, IKZF1, U2AF1
Column: 41375_2022_1648_MOESM1_ESM.xlsx-Clinical_data-NGS_mutation_at_follow-up
Caption: randomly selected chronic phase CML patients treated within the prospective German TIGER study (CML-V; NCT0**1**)  Supplementary Table 1

Genes (7): BCOR, DNMT3A, IKZF1, JAK2, STAG2, TET2, TP53
Column: 41375_2022_1648_MOESM1_ESM.xlsx-Clinical_data-Unnamed_11
Caption: randomly selected chronic phase CML patients treated within the prospective German TIGER study (CML-V; NCT0**1**)  Supplementary Table 1

Genes (25): ASXL1, ATRX, BCOR, BCORL1, CALR, CBL, CBLB, CUX1, DNMT3A, FBXW7, GATA2, GNAS, IDH2, IKZF1, JAK2, KDM6A, PHF6, RUNX1, SMC3, STAG2, TET2, TP53, U2AF1, WT1, ZRSR2
Column: 41375_2022_1648_MOESM1_ESM.xlsx-Genomic_data-Unnamed_0
Caption: randomly selected chronic phase CML patients treated within the prospective German TIGER study (CML-V; NCT0**1**)  Supplementary Table 1

Paper: PMC9417980
